Paper: PMC6458095
Source: Rummagene, which extracts columns of genes from supplementary tables. Genes are given as human symbols even where the study used another organism, and not in the table's order.

Column: v1.xml-Table_3-Gene
Genes (6): ATP1B3, GRK7, PXYLP1, RASA2, RNF7, ZBTB38
